Source: Rummagene, which extracts columns of genes from supplementary tables. Genes are given as human symbols even where the study used another organism, and not in the table's order.

Genes (5): EP300, RXRA, HEY1, BRCA1, PBX3
Column: btz697.nxml--Factor_group
Caption: TOMTOM (Gupta et al., 2007) with q-value cutoff at 0.01, resulting in six motifs (**Table 2**)  Putative cofactors discovered by the three set cover-based methodsHEY1BRCA1PBX3RXRAGATAEP300

Paper: PMC7703758
